Paper: PMC9631213
Gene lists read by software from the paper's tables and supplementary files (Rummagene). Names were converted to human gene symbols, whatever the organism studied; row order is not kept.

Column: Table2.docx-0-Unnamed_0
Caption: Click here for additional data file
Genes (100): PDHB CDHR1 ALOX12 SDC4 RET MAGEA6 AJUBA NAV1 PHLDA1 TRIO CARD10 IGF2BP2 LASP1 GNA12 RTL9 TENM2 SOX9 ACTB FHOD1 ARPC1B CDK6 SLC6A2 CDH13 SLC6A15 FGF5 IRS1 DRD5 SNX7 RHOB INHBA PORCN TGFBR1 HMGA2 ABL2 TGFA CSPG4 PLEC MYO5A GSDME TEC ERRFI1 CHST11 ACVR1 FLNA SOAT1 PPFIBP1 IL1B KRT13 XPA NOXA1 ELAVL2 HDAC9 PIK3CD OR2L13 ODF4 CHPF2 RRAS2 EXT2 EXT1 ELF3 SEMA3C SLITRK6 PTPN12 SIRPA TNC MET NCF2 MYO1B NRG1 JAG1 FKBP9 NAV3 MAF PTPRK MSN HOXC11 NACA PTGFRN ITGAV CYP2C9 OSMR MN1 RHBG CCND1 LAMA3 COL7A1 GLI3 COXFA4L3 SORCS2 CSMD3 ATP10D MYH9 MMP13 GNB1 AHNAK2 DSE RAP1GDS1 HOXC13 SPECC1 NDRG1

Column: Table2.docx-0-Unnamed_1
Caption: Click here for additional data file
Genes (100): PPP1R9A TPM3 SCN5A CLTCL1 DTNA FAM135B DYSF RSPO3 MYO18B MYH2 NEB EYA4 AKAP6 ADGRA1 SH3GL1 ABCC9 IGSF10 NMRK2 NFIB MYH7 CTNND2 AJAP1 PRUNE2 ABLIM2 F8 ZNF844 TGFBR3 BMP5 ZNF429 MYOM2 DISP2 LFNG SHANK2 HSPB8 ANK2 ANK1 AR RCAN2 FBXO32 RAC1 LMO1 CD36 MITF CRB1 PAX7 MYOM3 MARK3 IDH2 NRG2 PRG4 PROKR2 PPP1R3A ACTG1 MEF2C SLC38A3 TTN CALCR LRRTM1 PIK3R1 MAFA KCNAB1 NTRK3 CIROZ DLK1 CCDC63 MYH11 ADAMTSL3 PCDH9 GOT1 ATP5F1B KCNN3 ZBTB20 FBXO31 TLL1 ZBTB16 PGR SORCS1 ERBB4 MAMSTR ADGRD1 USP13 CACNA2D1 SDK2 KIT MAS1L COL25A1 SLITRK5 PKHD1L1 DCLK1 ADGRB3 MYOD1 DLL1 KCNA4 KCTD8 AQP12A CLCN4 TPO DMD PRKAB2 MYH4

Column: Table2.docx-0-Unnamed_2
Caption: Click here for additional data file
Genes (100): ADH1B FLCN ZNF677 ADCY1 RNF43 SMARCB1 ADRA1A CTNNA3 RECQL4 CALR GDF5 RAD21 CDH19 EIF1AX FANCA CARNS1 CDKN2A EZH2 BAP1 KEAP1 BRCA2 ESRRG POLE ODAM RBM10 UACA SMARCD1 MEN1 EWSR1 PNPLA7 POLQ MPO LRIG1 ERCC2 NPM1 XIRP2 FH DNMT1 TBL1XR1 ZRSR2 SPTB XPNPEP2 AOX1 NTN4 MAP3K13 SMARCA4 KNSTRN CAP2 PSIP1 POT1 SYK AXIN1 ASB15 PLCE1 STK11 BTG1 GNA11 ZNF471 MUTYH RYR1 SPOP PIM1 CASP8 PRKCQ MYOCD CHEK2 OBSCN TSC1 PRX APOBEC2 BHMT2 HNRNPA2B1 MLXIPL LIMCH1 LBP XPO1 CBFB IKBKB TERT NSD2 ASXL1 RAD51B FUBP1 BRCA1 PPP6C BOC DAXX FGFR4 PRB2 PEG3 PIK3CA MSH6 SPHKAP IGFN1 U2AF1 MLH1 AGTR2 SRSF2 TYRP1 MEF2D

Column: Table2.docx-0-Unnamed_3
Caption: Click here for additional data file
Genes (100): RMI2 KLF6 ATIC CRNKL1 SS18 DDX10 ETV4 CHCHD7 DDX5 BARD1 HOXA13 SRSF3 SS18L1 BRIP1 CCNB1IP1 CNBP DROSHA CYP2C8 KNL1 CNOT3 SUZ12 TCF3 HOXA9 DEK APOBEC3B FANCG NAB2 BCL2L12 RFWD3 MSH2 HOXA11 MLLT1 CASP3 RAD17 POLD1 FANCD2 MLF1 FANCC MDM2 RPN1 ATR EIF4A2 CHIC2 USP6 BUB1B ZCCHC8 FUS TAF15 HSP90AA1 HOXD11 YWHAE TFG FEN1 DDB2 PMS1 DGCR8 ETV5 ANKRD36 LCE4A SDHA DDIT3 BLM TRIM27 CARS1 CAMTA1 CDK4 GMPS TCEA1 MST1 HOXD13 MAX PRCC MDM4 EED POLR1G EIF3E CEP43 RBM15 SET NONO POU5F1 STIL HMGA1 WDCP PAX8 TFRC SFPQ CEP89 PALB2 HSP90AB1 FANCE ERCC3 CCNE1 NCKIPSD CCNC MTCP1 CLP1 FIP1L1 SOCS1 CNTRL

Column: Table2.docx-0-Unnamed_4
Caption: Click here for additional data file
Genes (99): HRNR TBP HAVCR1 TCERG1 ZAN PTMA PNLIPRP3 SNRPA ZIC3 PLCH2 PAIP1 MSH5 IMP4 ADGRV1 SKP2 CATSPERT CDH24 RIMS2 FLG UCHL5 ACD CENPF MYBL1 PFKP MCMBP PLCD1 FXR1 LRIG2 DBR1 FCER1A MAPKAPK5 MAGEA1 VMA21 HINFP CNTN5 NXF1 CDKN2B ZNF638 DCTD CEP152 CHD5 CD58 TLE1 SMC3 TMEM216 MDC1 MRPS31 GPS2 TRAF2 TFDP1 PTPDC1 NEURL4 DOT1L BRD8 PASK FANCM GPRIN1 H2AZ2 ENTPD6 NFKBIA RBMX SF1 MAP3K21 KDM1A TEX15 TMPRSS13 KARS1 ADCK1 G3BP1 WDR12 ZSWIM3 HORMAD1 MLH3 NADK THAP12 ATAD2 MKI67 DDX51 TGIF1 TRIM37 SSB CCNL1 BICRA NOP58 MRPL18 RFC1 VMA12 ZIC4 EIF4A1 RHEB SERPINA12 LRRC7 DDX55 HNRNPU KLHDC4 SLCO1B1 OXA1L DNAH14 CNOT9

Column: Table2.docx-0-Unnamed_5
Caption: Click here for additional data file
Genes (99): SPRR2B RASGEF1A CREBZF NUDT11 PDCD6 ANKLE2 PFAS POLRMT METTL3 IRF2 ECT2 NCAPD3 CLK3 CNTLN RUMY4 BCL2L11 CPNE1 WDR24 RNF168 TWNK NEK2 ESPL1 SALL3 HNRNPK FLYWCH1 PABPC1L NKTR RIOK2 NUP93 HMGB1 ZDHHC4 MNAT1 DAZAP1 CYP4F22 DUSP9 LEMD2 ZNF133 MAP2K7 ZNF830 ABCC5 PPP6R2 SAGE1 METTL14 RTTN TUBGCP6 EPHB4 ATXN3 CEP83 MKRN3 SRSF1 YEATS4 CCNB2 PNN SRRT SLURP1 BRD7 SHKBP1 GRB2 PRKCI SAMM50 AKAP8 NAT10 MYBL2 ZWILCH ABCF2 GRIN2D NUP133 KHSRP PGAP2 TP73 ADD2 UBE2A ASPM WDR75 NLRP1 DRC9 DNAAF5 HSF1 MST1R PPM1J ZNF572 CPAP TMEM201 NDC80 C2CD4C GPAT4 USP5 U2AF2 TTK FAM111B GPATCH4 C6orf136 MAP2K3 TYSND1 NETO2 CDC25C NLN PDIA4 ADGRL1

Column: Table2.docx-0-Unnamed_6
Caption: Click here for additional data file
Genes (55): CELSR3 ERF MMS22L RBM39 ALKBH6 UBA2 CEP76 TFAP4 CAMKK2 PDCD2L STK11IP DENND4B B4GALT3 AFMID HDAC2 SPTBN5 EIF2AK1 SMC4 LAPTM4B AURKA CC2D1A TPX2 SERHL2 RAB40A KALRN ZNF180 KPNB1 EIF2S2 NCAPH2 E2F3 TAF11 OMA1 SMC2 STRADA MORC4 DNMT3B SMU1 PTPN2 FOXK2 SLC4A5 NCAPD2 NCAPG2 PERM1 VARS2 FOXM1 PDAP1 DCLRE1C INTS12 ZIC1 ZRANB3 IWS1 SMG5 SIN3B FMR1 HOXA10
